Paper: PMC9795409
Source: Rummagene, which extracts columns of genes from supplementary tables. Genes are given as human symbols even where the study used another organism, and not in the table's order.

Column: NIHMS1848906-supplement-3.xlsx-6_TRRUST_TF_2019-Genes
Caption: See also Figures S4–S8 and **Data S2**
Genes (25): ABCC2, ABCC4, AK4, APOM, C1QBP, CAT, DDC, GSTM1, INSR, ITGA6, MLXIPL, NDRG1, NOX4, OAT, PAPSS2, PCK1, PNRC1, PRDX3, PROM1, SGK1, SLC13A3, SLC22A8, TMBIM6, TXNIP, WWC1
